Gene lists read by software from the paper's tables and supplementary files (Rummagene). Names were converted to human gene symbols, whatever the organism studied; row order is not kept.

Genes (124): AARS2 ABCB7 ACAD9 APTX ATP5F1A ATP5F1E ATP8A2 ATPAF2 BCS1L BOLA3 CARS2 COA3 COA5 COA6 COQ2 COQ4 COQ5 COQ6 COQ7 COQ8A COQ9 COX10 COX15 COX20 COX6A1 COX6B1 COX7B COX8A DARS2 DGUOK DNAJC19 EARS2 ETHE1 FARS2 FASTKD2 FBXL4 FOXRED1 GFM1 GFM2 GLRX5 GTPBP3 HARS2 HSPD1 IARS2 IBA57 ISCA2 ISCU KARS1 LARS1 LARS2 LRPPRC LYRM4 LYRM7 MFN2 MGME1 MPV17 MRPL12 MRPL3 MRPL44 MRPS16 MRPS22 MRPS7 MTFMT MTO1 MTRFR NARS2 NDUFA1 NDUFA10 NDUFA11 NDUFA12 NDUFA13 NDUFA2 NDUFA9 NDUFAF3 NDUFAF6 NDUFB10 NDUFB11 NDUFB3 NDUFB9 NDUFS1 NDUFS2 NDUFS3 NDUFS4 NDUFS6 NDUFS7 NDUFS8 NDUFV1 NDUFV2 NFU1 NUBPL OPA1 PARS2 PDHA1 PDSS1 PDSS2 PUS1 RARS2 RMND1 SARS2 SCO1 SCO2 SDHAF1 SDHAF2 SPG7 SUCLA2 SUCLG1 SURF1 TACO1 TARS2 TFAM TIMM8A TK2 TMEM70 TRMT10C TRMT5 TRMU TSFM TUFM UQCC2 UQCC3 UQCRB UQCRQ VARS2 YARS2
Column: Table_1.XLSX-Sheet1-Unnamed_1
Caption: of NMGs was downloaded from MITOMAP (Last update: January 2018)1 and was detailed in **Supplementary Table 1**  Click here for additional data file

Paper: PMC8573348
